Paper: PMC10778821
Gene lists read by software from the paper's tables and supplementary files (Rummagene). Names were converted to human gene symbols, whatever the organism studied; row order is not kept.

Column: healthcare-12-00118.nxml--Unnamed_0
Caption: **Table 3**  Distribution of GPs and mean RULA/REBA score for the MLD phase, the CB phase, and the two CDT phases for each physiotherapistGP1GP2GP3GP4GP5GP6GP7Mean RULA score from GPMean REBA score from GP
Genes (5): CD36, GP2, GP5, GP6, GTPBP1
